Gene lists read by software from the paper's tables and supplementary files (Rummagene). Names were converted to human gene symbols, whatever the organism studied; row order is not kept.

Genes (9): CCND3 CHODL CNTN4 MYBPC1 PXYLP1 SAMD3 SLC44A1 SSUH2 TBX15
Column: v1.xml-Table_2-Gene_name

Paper: PMC4515164
